Paper: PMC12606128 (part 1 of 3)
Source: Rummagene, which extracts columns of genes from supplementary tables. Genes are given as human symbols even where the study used another organism, and not in the table's order.

Column: 41598_2025_22947_MOESM1_ESM.xlsx-Arkusz1-gene_id
Genes (1950): FBXO22, RPS4X, SLC25A1, G0S2, CCM2, GEM, USP47, SNRPA, AP2A2, NOP10, RNF7, ZNF706, HYAL2, FOXK1, TUSC3, APOL2, RPS19, RBIS, HMCES, GTF2F2, RFX1, LTAP1, COPRS, NRIP3, KEAP1, MRPL51, UBC, MMS19, HADH, DECR1, ELOVL1, SDF2L1, COPE, ITGAE, RPS7, TMEM203, LAMTOR1, ECI2, ATP5ME, PRDX1, TSSC4, ZNF768, RBMX, FAF1, TBCK, DGUOK, GRN, PPM1M, LSM3, PSMG2, DSTYK, SRPK2, TMEM35A, TMEM134, EOLA2, SLC25A3, LIG3, STRAP, YIPF1, GSTP1, AP1B1, USP32, RRAGC, JOSD2, VAC14, DNAAF10, SREK1IP1, TAOK3, PPP1R37, CCDC71, TRIM28, TPCN2, AK5, BOD1, CARS2, FOXRED2, PES1, PSMA1, IRAG1, OGFR, GPX4, RPS27A, ZNRD2, NALF1, EIF3D, MRFAP1L1, NAA16, COPZ2, ERH, C19orf53, ZNF358, PCF11, RPL27, DTX3, SF3B2, GPI, RAB5C, LAMTOR5, CEP170B, CYB5R3, S100A3, PBDC1, LTBP3, TMEM250, CTSC, PIGBOS1, GUCD1, SNRPD1, TGFBR1, EHD1, ORAI2, UBE2Q1, ETF1, TOP1, MAPK11, MPP1, ATXN10, METTL5, TRAPPC1, LAP3, EBLN2, SGCE, PSMC2, PLK1, SCARA3, NICOL1, SDC4, PGK1, CCDC80, PKIG, UBA52, VASP, CDC34, SYPL1, RBM39, AMDHD2, BRD4, FOXF2, UBE2J2, THAP12, GGT7, SSR2, DHX30, CPT1A, TRAPPC2B, PSMB3, YPEL5, ELOC, GGH, SH2B3, MICA, FGF2, EML2, BLTP1, VRK3, BYSL, NINL, LRRC47, SGCB, BBX, VEGFC, HEXB, BORCS6, SLC25A44, PIAS4, BTF3, ADK, FKBP1A, GIGYF2, TMA7B, EEF1A1, RRBP1, HNRNPH1, TCF25, CDIPT, RPL29, H4C3, APH1A, NUDCD2, NR2F1, KDM2A, LYSMD3, ZFAND5, BCAS4, SMC1A, POLR2A, SEC61G, PARP4, LAMB1, H2AC14, TRPV2, CSNK1E, NHERF2, MTA2, TPM1, CDC25B, BID, FN1, TGM2, BNIP3L, HOXB5, ADAMTS6, S1PR2, SFT2D1, SPTBN1, PRPF4, FUNDC2, HSP90B1, EXTL3, RNF130, PDGFRB, CNIH1, PRMT1, GAK, ILKAP, RPS27, FASN, BORCS8, NDST1, HNRNPDL, CEP55, RHEB, STRADB, OSBPL5, ERF, UBE2E2, RANBP1, AKTIP, TIMM8B, CENPU, ARFGAP3, XRN2, ATP5MK, RP9, DPYSL3, XYLT2, MRPL30, GPC1, TMCO1, CLPTM1, TSR2, MXRA8, PRPF6, GOLGA3, PSMC4, FAU, XRCC5, GAS2L1, NF1, GAS6, DCAF8, NIPSNAP3A, ACTL10, DAB2IP, YKT6, GNL2, PAOX, TFG, DPM3, SPON2, MYL9, SVIP, HOXC6, RPLP2, PPIA, DDX6, CDH6, YRDC, ZFAND6, EVI5L, AHDC1, SCAMP4, ANXA4, PLP2, RPL15, CENPW, ASPHD1, MAP2K2, ACTR3, GNPAT, COX7C, TNRC6B, ATP13A3, IPO7, GAS2L3, HNRNPD, PABPC1, PAFAH1B1, PIP5K1A, NCAPG2, VDAC3, LAPTM4A, PRMT2, LMOD1, AHNAK, FH, CEND1, NIPSNAP1, ETS2, COX5B, SRPRA, OGFOD1, TULP3, LTBR, NDUFA3, TMSB4X, SLC9D1, KPNA2, LAMP2, LUM, DYNLT1, GPR107, MCFD2, ZNF839, AAMP, MRPL47, NDUFC2, PSMA3, TMEM158, TXNDC15, TMEM9B, ATP6V1E1, PDHB, ZFHX3, ARL6IP1, ETFB, UHRF1, CCNL1, PRR11, INF2, GJC2, OAZ2, RTL5, SH3BP5L, SMIM10, CAB39, SIRT6, C1D, NCKAP1, CDCA3, ATG16L2, EPHB2, HMGN3, HNRNPH3, CHP1, LAPTM4B, LSM7, ATP2A2, MAGT1, TMSB10, PPIE, DAD1, ZDHHC2, SERPINE2, TRAPPC2L, PSMD12, TIMM17A, RPL30, SEC31A, THRA, UQCC2, THOC7, MYL6, PPP3CA, ZKSCAN1, VAT1, DPY30, ORC3, CHMP2A, USP22, CREBZF, DCAF7, SETD5, PAK2, RRAS2, CCNB1, PTMA, DNPH1, CLIC1, ACP1, STOML2, MED19, SLC25A46, CAP1, EIF4B, SPRED2, VCL, CUL2, JMJD4, PSENEN, LSM8, AARS1, SPINDOC, TPST2, CARD16, RPL24, LSM6, NFKBIA, DLD, CCDC47, RPS25, TOMM20, CLCN5, NBAS, LRRC23, AZIN1, VPS72, MYH9, SPDL1, FKBP14, MRPS6, ULK3, ELL2, ASPH, NUP93, ZBTB42, SMAP2, GBF1, RPS21, CCNG1, DNAJC5, SAFB2, DCAF13, CACYBP, UBE2R2, ZNF335, UQCRFS1, MBD3, PXN, SSRP1, GNAI3, RPP30, SRGAP1, KLC1, TMX2, ATF2, SH3BP1, HSPA8, CNN1, LMBR1L, LGALS3, ZNF703, SEPTIN11, RPE, POLR2J, VEGFB, BOP1, SS18L2, BRK1, TMEM179B, CTSA, MED27, PACSIN2, MAD2L1, VCP, SF3B3, MRS2, COX19, SMARCAL1, USP15, RPL32, DPH3, RAB11FIP5, TSPAN3, PPP2R2D, FPGS, MRPL57, THYN1, ZFP91, SNX33, RPS26, DKK3, NME4, VDAC2, NPTX1, HNRNPUL2, SRSF5, EIF1AD, FAM53C, RPSA, HSPA4, CCN1, ALYREF, PPP1R15A, PER1, ARHGEF17, CANX, CCT4, MPZL1, MYDGF, S100A4, SH3GLB2, TSLIG1, ADIPOR1, F8A1, CNTROB, STT3B, RWDD2A, LRRC4, ELK1, HSPA5, MICU2, MGST1, NR2F2, NFIA, AKT1S1, TMEM121, PTS, PRDX4, TOE1, GNG12, PSMD5, TRIM11, THEM6, RNASEH2B, GAL3ST4, PPA1, DAZAP1, BCCIP, SDCBP, GPNMB, DDX41, MMP14, LRRC42, MTCH2, FAT1, ABL1, NCS1, CHN1, PPP3R1, SMARCC1, CFAP36, VEZT, ITPRIPL2, EXOSC3, SNRPE, THG1L, ZEB1, XBP1, DKK1, OLA1, GSTA4, TXN, CSE1L, DPY19L1, RPLP1, UQCRH, GNA11, TIMM9, HACD1, PFN2, MGRN1, TM9SF3, ZNF608, RPL22L1, CRTAP, CFLAR, TOX2, VPS26A, ABCB10, PEAK1, VGLL3, CRYAB, RFT1, ZNF207, EIF4G1, EYA3, HDDC3, COA3, JUN, RALGPS2, MEIS3, FST, ANXA5, NOM1, HOMER3, ZNF12, MBNL2, GGA1, SUPT6H, PNRC2, SRSF2, PHGDH, SLC38A5, ACTR2, TPT1, PLEKHA1, HOXB7, CCDC184, ARHGEF1, SUPT5H, PMAIP1, MKNK2, INCENP, GNAS, LSM5, HS6ST1, LRP10, FAAP100, CCNH, BOD1L1, ELOB, SSBP1, SCYL2, GIGYF1, ZFP36L1, CDC25C, PRPF8, ZNF827, ZCCHC17, MAP2K1, STIP1, CLIC4, PTTG1, PSMD6, AHCYL1, DPP3, SARAF, NDUFS5, SIDT2, UBR4, RPS15, FBXO28, HOXB4, NUCB1, PCED1A, TACC3, PIGP, MAVS, MYADM, CBL, DERL2, NDUFB8, SRP68, RPL23A, LDLR, PDGFRA, GANAB, KGD4, SAV1, CEPT1, MAP2K7, MARK2, TMEM126A, HSP90AA1, KNOP1, CHST11, GINS4, FKBP10, RAB1A, ITPA, PPP1CB, SMIM26, KARS1, RPL35A, RPA3, CIPC, ACTR1A, PDCD5, SLC66A2, RPL21, ZDHHC8, TMED5, NDUFB3, NDUFA6, COMMD4, ADISSP, DDX54, GARRE1, GNB2, REEP4, GLO1, OAZ1, EIF3K, MXD4, TNFRSF21, FZD1, CHPF, MTFR1L, PGD, MRPS14, TNPO2, SLBP, TNRC6C, OST4, ANXA7, SERP1, ATP5PD, TOMM22, BABAM1, MZT1, MRPL19, HTATIP2, DUSP23, PTTG1IP, GNPDA1, MEN1, LRP8, TOMM7, IL17RE, SPCS1, GSPT1, RPL27A, ATF5, RPL37A, BCL2L12, MDK, KIAA0930, SF3B6, CKAP2L, BANP, CBX3, CPOX, RBM14, TRIM14, BRD2, COMMD6, MRPL18, TSPAN5, ANAPC11, MBNL1, CABIN1, TPP1, MFSD1, AP1M1, DDX39A, POLR2L, KPNA6, GET3, EIF1, SUPT20HL2, RPS6, TAF1D, AP1S1, RAB21, AMPD2, CLIP3, TUBA1A, CHD3, CCDC90B, CYC1, SERPINH1, ACTG2, LIN7A, DNAJC15, NSUN5, GDF15, GRHPR, NUMBL, SERINC2, PSMC1, TMEM70, THRAP3, CSRP2, SCAF4, COX7A2, THOC3, COXFA4, ATP6V1H, MACROH2A1, ACTB, GNA13, SYMPK, TMED9, RPL31, BCAR3, TXNRD1, MED25, HCFC1, MARVELD1, LIN7C, NINJ1, INTS8, INPPL1, ACSL4, KLHL21, PTPN14, TGFBR2, METTL22, RC3H1, LMNA, RPS13, PIN4, IGBP1, MANF, DCPH1, SLC2A4RG, ZNF106, CHCHD3, CES2, EAF1, FMNL3, COL6A1, FIBP, FAM216A, DRAP1, YJU2B, BTBD2, GNA12, SMARCA2, RPS23, TUBB6, ATP1A1, DNAJC8, MPC2, PARVA, AP2B1, PSMG3, UQCR10, UCHL1, GSTZ1, ITGB1BP1, RPL36AL, GABARAPL1, RELB, CLASRP, MICOS13, DDX1, ZC3H15, PLAU, CNRIP1, MBIP, KLHDC3, EXOC3, BANF1, NUCLEOLIN, SAE1, PI4KA, SLC8A1, PSMD3, ORC6, CTSZ, CNOT7, POFUT2, MAP4K4, ZNF83, BBC3, CD99L2, CD276, NIBAN2, HNRNPUL1, ZDHHC6, GAPDH, SMAD3, CSNK2A2, SPARC, PSMB6, NRBP1, LRRC41, ST6GALNAC4, NDUFB2, OBI1, TUBB4B, ILRUN, CHCHD2, VIM, DDIAS, RNF115, EEF2, EPHB4, PEX2, NELFE, PPP1CC, IGFBP7, DMPK, NEDD1, CNBP, RPL23, PEAR1, TIMM13, TXNDC17, FBXL3, YWHAZ, SF3B4, NAP1L4, TUBB2A, USP5, NES, SPTAN1, TAGLN2, VPS26C, GJA1, EDEM1, SMAGP, SEC11C, PCNA, TMEM50A, RNASEH1, TSC22D3, DHX16, LTA4H, CPPED1, TPI1, ZDHHC9, RALGDS, SPIDR, FBRS, NRP2, CACNG8, NCOA4, TCF12, HILPDA, COPS5, SBF1, MRPS15, METTL26, C19orf47, UBA1, H1-10, PARK7, EMP3, UBN1, SOAT1, ZBED5, SUMO3, TDRKH, PPP2CA, CSNK1G1, ARIH2, TNFRSF12A, RSL24D1, RPS2, MRPL32, PPP1R14A, HLA-A, TXNDC11, MCTS1, PEX26, TIMM21, PTPN1, AHCY, RABL6, BMPER, NDUFA13, ACTG1, TXNIP, INO80B, EIF3I, PCYOX1, COL12A1, LRRC15, CDK16, RACGAP1, AMZ2, PTK7, PLAUR, TOR4A, DNMBP, PSMD4, ISY1, SACM1L, CBY1, FLOT2, CDCA5, ADAM10, ITGB3BP, LOX, SH2B1, RPL5, MMP2, DSTN, RPS18, VAPA, VMA21, HGF, FGF5, BZW1, BECN1, ARHGEF12, FKBP1C, MRPL28, OCIAD1, GLRX3, ITGAV, NCBP2, PDE7A, FUBP1, KMT5A, MAP2K3, NDUFB6, MCCC2, HM13, ABCF1, ACADVL, AP2S1, SMTN, NAA25, LMO4, DCHS1, TRMT112, TIMM44, ZRANB2, EFHD2, BAZ1A, EPN1, TAMALIN, NSD3, FERMT1, ACSL1, YTHDF3, RPL10A, KLHL7, MRPL20, DKC1, REXO2, BRWD3, SPAG7, ZNF414, ELN, EMD, RAN, MIER1, CKS2, CKAP4, SLC35A5, NACA, SPOP, MEA1, GIPC1, IFI16, HLA-B, EXT1, ETFA, FAM171A1, TPRKB, MAP3K3, PBX3, ACAN, RABL2B, FLNA, MPHOSPH6, ENY2, HRH1, FBXW7, COL5A1, TMEM214, ARPP19, PYGB, PEG10, RPL6, STOM, PRIM2, HDAC5, IFITM2, RAB34, RAE1, APEX1, JDP2, RPL26L1, ALDH4A1, NDUFA12, FSAF1, RGS10, ZW10, FAM204A, SLC26A2, PPP1R9B, CCDC50, POGZ, ESD, IL17RC, EIF3J, ENO1, SMDT1, SUMO2, ECHS1, MORN2, COX7A2L, TMEM141, SLC2A8, CALM2, RPL7A, SUPT16H, FGFR1, RARG, ZNF746, PSMD10, PLPPR2, SRI, IGFBP2, AP1S2, COPG1, PSMF1, RPL10, RPL18, PARL, MARCKS, ITGA3, CYTH3, PPP2R3C, PRKAR1B, RIOX1, TRIAP1, PARD3B, RCN2, ADM, LMF2, IFT54, CFL2, LOXL1, SMARCD2, SLC7A5, MRPL14, ECI1, STRIP1, SF3B5, ATG2A, CAMK2N1, COX17, UFC1, RPLP0, CORO2B, COLGALT1, PHB2, DDX19B, ZNF205, ARL4C, ZNF316, RPN2, EIF4EBP1, YEATS4, PSMD13, PAPPA, TBX2, ANXA6, TMEM150A, ARMCX2, FAM177A1, ARCN1, SLFN5, FBN1, RPS9, APMAP, NUCKS1, NSRP1, POLH, PRRC2B, PIF1, RPS11, BCL3, TICAM1, CAPZB, GORASP2, KDM4B, VBP1, CAPG, SUCLG2, CBR1, MARCKSL1, RPS14, GPS1, PIGM, PARP3, DVL3, CTDNEP1, DAB2, POLR2C, CXXC5, SLC39A3, TMED10, NQO1, HNRNPF, EEF1B2, PTMS, NDUFB10, TUFM, JTB, TM4SF1, BTBD3, TXNL1, ATXN2L, PRDM6, AP3B1, SNRPG, NDFIP1, IFT25, AIMP1, FBLN1, CLEC11A, PFDN1, TUBGCP2, H2AZ2, IFI27L2, TP53I3, CTNNA1, BMS1, WDR20, HMG20B, CITED2, EIF3F, RPS15A, HUWE1, WDR46, HIGD1A, NRAS, NDUFS8, MAP3K13, SRP9, CNPY4, TAF1, AKAP12, GLE1, CENPB, NSFL1C, BMPR2, SPTLC1, UROD, ATP5PB, NEO1, PLEKHA4, MRPS18C, SELENOW, EWSR1, GRK2, PITRM1, ZNF428, FASTK, SEMA5A, PGRMC1, SRP19, NUTF2, LETMD1, GARIN2, AJUBA, USP33, AR, GDI1, EPB41L5, TIMP1, SF3B1, GLRX2, FSTL1, DNM2, STX16, FAM43A, NUS1, CSNK1G2, NQO2, CD164, PLAC9, CDK19, BRD9, FOSL1, COPS9, HLA-C, LPAR1, C1QBP, ATP5MGL, DEF8, FKBP4, CCDC39, MLLT1, TCTN3, RING1, TMEM161A, SH3BGRL3, CD44, TBL1X, RACK1, PIK3CB, PKDCC, METAP2, DHX9, TOX4, LMNB2, MAF1, SDHB, DNAJB5, SPOCD1, PSMD2, ODC1, UBAP2, APEH, SEM1, PRPF19, IL13RA2, EHBP1L1, SIVA1, TBX3, CETN3, MBTPS1, CD82, PSMC3, GPATCH11, MCMBP, PELP1, RPS5, ATXN7, WNK4, PSMD7, SSR3, GIT1, NUDCD1, CDK2, RPL35, HSPE1, COPB2, DOCK6, NDUFS4, STIM1, MTDH, CAVIN3, PIK3C2A, ANXA1, B2M, TPMT, LIMA1, TCEAL8, SYNGR2, PLGRKT, RPS12, NFX1, MSRB2, GCC1, ZC3H18, ATP6V1C1, MFGE8, SPTSSA, LGALS1, RPAP3, GRINA, TERF1, COL6A2, USP53, ARMCX1, ICMT, TMEM126B, EMC7, STRN3, SMIM20, JAK2, CCT8, MIB2, SSC5D, AGFG1, WBP2, STT3A, SFXN3, EIF4H, STC2, STYXL1, MAP1LC3A, NUDC, FAM171A2, IPO9, TRAPPC3, POLR2K, TBC1D13, RPL34, JOSD1, C1orf216, BTG1, CPNE7, ACIN1, RPL3, PLIN2, EIF5A2, HLA-DPB1, ATP5F1B, NCOA3, ABHD17C, ZNF618, SKI, PALLD, GTF3C6, HMGN1, AP1G1, PLEKHO1, KDELR1, EIF3A, PSMG1, EIF3H, BCAS2, DSN1, CXXC1, FAM168B, MRPL3, UBTF, KDELR2, TNPO1, DPF1, CCDC88A, CRYBG3, RASSF1, MCM3, COX5A, PPDPF, RNF126, S100A10, EMILIN1, MTHFD1L, RPL11, CTDSP1, C1orf122, RAP2B, GTF3A, UBE2Z, RBM42, MAP1LC3B, TPX2, PPIF, SMIM29, UBALD2, RIC8A, CD47, SIN3B, RMP64, F2RL2, TRAPPC13, SFRP1, RPL19, C5orf34, SPIN4, MSN, GMPS, MAPKAPK2, SQSTM1, ASAP1, PABIR1, PDE4A, DVL1, PITX1, RPL26, RPS3, MED4, DNAAF5, HADHB, NT5E, R3HDM4, RPS20, CKS1B, NMT2, MTSS2, AKT2, SRP54, PDIA3, CHCHD1, HINT1, RANGAP1, SEC62, UBL5, MED24, BMP4, TRIB2, MYBL2, CENPE, BCL7C, CASP2, ZMAT2, TSC22D1, SERINC1, CSTF2T, RIOK3, SERPINB2, PKN1, MRPL52, FOXC1, PHLDA3, SH3GL1, WDR4, SKIC8, SNF8, MAGOH, TMEM119, CC2D1B, PEPD, DOT1L, RRM2, TNFRSF1B, NPM1, TRMT5, POLE4, COL4A2, ECD, RPL4, PHC3, PALM2AKAP2, PDPR, PSMB4, H2AX, SLC38A9, CDC16, GLRX, PSAP, PIM3, KRT18, MARCHF4, TKT, RBM8A, CAVIN1, INSIG1, ENOX2, CYB561, ATP6V0E2, SGTA, RABGAP1, PLXND1, C20orf96, DTYMK, ISCA1, HSPB7, EXOSC5, RFNG, PLS3, LMAN1, SNX17, UQCRB, ELAC2, DYNC1LI2, MED13L, POMT2, ALCAM, FXR1, ATG3, FHOD1, YWHAQ, TRMT10B, DLG4, PTPN23, PAICS, PSMC5, GLIPR1, CUL4B, BNC1, EIF3M, POMP, ARHGAP10, B4GALT2, PNMA1, PLXNB2, CUTA, CALM3, PHB1, FSCN1, PIGT, LTBP2, TMEM59, ADAM15, SRRM2, COX6C, SAMD1, CLDND1, COPS3, RPL7, TMEM167A, HOOK3, RPS29, BPNT1, SH3PXD2A, BCL2L1, CDH1, PAQR7, ANXA2, LTBP4, THAP3, DOHH, RPL14, SHC1, HS3ST3A1, ERGIC1, JMJD8, CS, PKM, HMGA1, SERBP1, SEC61A1, ZNF503, CNOT11, MKKS, SUMO1, SCAP, KXD1, UBASH3B, ING3, TRIM25, CPSF1, NDUFB7, MRPS21, SZRD1, HNRNPK, TPM2, BCL2L2, IFT56, ARMC6, PRKAR2A, TTYH3, CCND1, CTSD, PTPN12, STEAP2, POP4, PPM1G, SYPL2, SDF4, ABI1, GHITM, RGS20, ARMC1, ZNF395, LAMP1, ARF6, TIMP3, CRTC2, KIF5B, NOL7, EIF5AL1, RHOT2, ASF1A, OXCT1, RPS6KA4, SRR, SOX9, LMAN2, SURF1, RPL36, PDLIM2, BRD3, TSC22D4, SMPDL3A, PGRMC2, SETD7, ASH1L, ALG11, SCRN1, NDUFB4, DCTN5, CRABP2, IMMT, CCP110, AHSA1, PRPF3, DYNLL1, TMEM230, UPF2, TENT5A, CYCS, URI1, PSMB7, MRPL36, TNPO3, CYGB, TEX30, SLC35A4, ATP5F1E, GADD45B, CETN2, TJAP1, CCDC137, TENT4B, KIDINS220, TSPAN4, PRDX2, ATP5MJ, SCAMP2, ATXN7L3B, RPS3A, TWF2, ERCC1, ANKRD39, E2F1, SURF6, NDUFB11, CERCAM, RPL12, SIX1, HAX1, ACAA2, MRFAP1L2, GATAD1, R3HDM2, TMEM175, ECE1, OCRL, PDE8A, EIF2B2, SCAF1, HDAC7, IDI1, MMP16, RNFT1, CAPN2, KIF23, SET, NRP1, IL17RA, POLR2E, PTPA, LMNB1, SUB1, CTBP1, AP5Z1, PLCB4, CLPTM1L, CALR, ARFRP1, PDLIM7, NOP53, KHSRP, CYB5A, UQCRQ, BCL9, TMEM8B, SPG7, PIK3CA, PLEKHM2, AGPAT2, WDR90, RPS8, HDAC1, RNF213, EID2, CRLF1, GULP1, NDUFB9, CISD1, ARFGAP1, ARRDC3, NDUFB5, PUM3, CDK7, CUEDC1, PSG5, FBLN5, GLA, PGAM1, COL7A1, RPL28, TIMM10, AHI1, GTF2F1, PPP6R1, MOK, TXNL4A, SCAF8, ACTN1, SHROOM3, GPAA1, ARPC1A, SNRNP27, NPM3, BRI3, FBXW5, ATP5MF, MYO18A, TRA2A, LARP7, FLNB, MMP1, MOSPD3, AUP1, SSH1, COL5A2, SEC61B, CASP4, PTGES, RPS27L, GYS1, COA6, BUD13, CAV2, FOS, BDNF, YTHDF2, EIF2B1, HSPB1, KLHL22, COX6A1, TP53I13, ZFP36, TBC1D20, RTRAF, P3H3, GYG1, UQCRC2, GDI2, MSANTD3, NOX1, CCNA2, WIPF1, FXR2, ATP5PF, ZNF609, ZNF865, FTL, ZNF367, BLMH, NIPSNAP2, TRAM1, NAV1, GOLT1B, ZCRB1, PHAX, CELF1, TNK2, SYVN1, SNRPA1, RCN1, MARK4, YBX1, CCDC25, JPH2, TRIM13, CLSTN1, ATAD3A, SIL1, RTL8A, TTPAL, PYGO2, GALK2, CDT1, SELENOF, C11orf68, MAPK3, STARD3, SOD2, SNRPD2, RAB32, RPL37, CIT, ZNHIT1, BNC2, RPL9, TEDC1, MAP7D1, SH3PXD2B, PPP1R10, CLDN11, PSME4, HMOX1, STAMBPL1, PRNP, ARLN, CLUH, EPN2, ZBTB17, APCDD1L, AAK1, EBNA1BP2, TMEM11, KIF1C, TPD52L2, FHL2, PSMA5, NDUFA1, RNF167, ATP5F1A, HES1, UNC5B, QTRT1, NAP1L1, AKR1B1, TMEM219, MLEC, RAB12, ATP6V0A1, MFSD2B, PSMB1, USF2, UBQLN2, TLN1, PHKB, NDUFB1, UCHL3, TOP2A, FBXO46, TBC1D9, OGFRL1, PYCARD, PEA15, NEURL1B, FZD2, C15orf61, TBCA, RPL8, POC1A, CYP1B1, ACBD4, PHETA1, GOLGA2, PABPC4, TXNDC9, SELENOT, NRGN, IKBIP, PRDX3, RPL13, ANGPT1, REEP5, POFUT4, LBR, PFN1, PSME2, MSL2, COX7B, XXYLT1, SMAP1, NT5DC2, POP7, SUCLA2, RBM15B, CAMLG, VPS18, PDIA6, SSR4, ACSL3, JUNB, COL6A3, SNRPF, DDX5, TMX1, CAPZA2, RAB5B, CDKN3, MRPL33, FAM120A, PSMB2, TM2D2, NME1, SNAPC2, PSAT1, TACC1, LIG1, EIF3E, SYNJ2, UXS1, ZNF419, DNAJA1, INAFM1, TSPYL1, XRCC6, ACOT7, ATG10, SEC23A, OCIAD2, RPL38, NFIX, CHRAC1, GSTK1, CDC37, TLE4, RPL13A, MALSU1, TBC1D10B, SNX3, BAG6, CSDE1, SLC10A3, TMEM129, MGMT, ARHGAP31

Column: 41598_2025_22947_MOESM1_ESM.xlsx-Arkusz1-Symbol
Genes (1962): UBC, PLEKHA4, PIAS4, DPY30, QTRT1, ITPA, ACBD4, AZIN1, NDUFA13, RNF115, SUMO3, LAMP1, RBM14, IRAG1, TXNDC9, CAST, MAP2K1, FTL, ZNF618, ACTN1, TBX2, TACC1, RFT1, FAU, C1D, AP2A2, CETN3, CNPY4, USP22, GET3, ZNF839, SDC4, CAPG, MTFR1L, DPF1, PIM3, NUDCD2, STC2, LTBP2, IGFBP2, PSMF1, PES1, MMP16, TIMP1, USF2, DKK3, NRAS, ELOB, NQO2, MSRB2, ETFA, PPIA, ZDHHC9, TPMT, TSPAN5, FOXRED2, TSSC4, PPM1M, EIF5AL1, PSMB4, PSMB1, MPP1, NPM1, SNRPA1, MOSPD3, HACD1, COL5A1, PITRM1, HADHB, TPP1, KLHL21, PPP3R1, B2M, SARAF, RPL19, ADIPOR1, SPARC, ARHGEF1, CSTF2T, NIPSNAP1, ZDHHC6, PHB1, UROD, RASSF1, SRSF2, ECE1, PSMD2, ZBTB42, ORAI2, KXD1, NRGN, PKM, LRRC47, RING1, CCNH, ATP5PF, HDAC7, MSN, TFG, GULP1, PSMB7, PSMC4, CRABP2, SPG7, GAPDH, NRP2, SMARCC1, RPL27A, CDCA5, KGD4, SPIN4, THAP3, FBXL3, SGTA, KDELR2, PLS3, ATF2, TMEM158, TMEM126B, AR, FKBP1A, GNA11, USP53, PLEKHM2, PLIN2, GSTA4, MPC2, CCDC25, DVL3, MYL9, THEM6, MCTS1, FUNDC2, BMPER, COL6A3, DCPH1, PPIE, TMEM119, USP47, COMMD4, IGBP1, CCM2, SNX17, DHX16, ZNF12, CHCHD2, SERINC2, TRIM14, LMAN2, TRAPPC1, PDPR, LIG1, UBTF, UBASH3B, RRAGC, TUBB4B, XYLT2, FHL2, DNAJA1, GHITM, RPL12, CCDC47, IL17RC, PMAIP1, GRN, PTPN1, RIOK3, NUTF2, FXR2, AKT1S1, NUMBL, ATP5PD, ATP5MF, INCENP, PGRMC2, TAF1, TMEM230, TNRC6B, TRIM11, SOD2, NRBP1, C1orf216, WDR4, PLCB4, GMPS, DAD1, ACTR1A, SMTN, COXFA4, VAPA, IFITM2, NDUFB8, CKS2, LMBR1L, SBF1, GSPT1, TSC22D4, ECD, PSMD3, TMEM214, PARK7, TLE4, APMAP, ARMCX2, UQCR10, ARCN1, PEAK1, ALYREF, PSMC3, H2AX, FBLN5, GAK, PER1, CDCA3, RFX1, ATP6V1H, PFDN1, PARVA, KLHDC3, MRPS21, RPS21, ARMCX1, DAB2IP, DMPK, COPRS, FUBP1, NCAPG2, PYGB, LSM8, RPS14, SELENOW, CHMP2A, TSC22D1, RNASEH1, HGF, OST4, TIMP3, FXR1, METTL5, PDE4A, TSR2, RPE, RPLP0, SNX33, MED27, VCL, MFSD1, RAB12, RPL13, CCP110, HTATIP2, MARVELD1, ABCB10, NRIP3, RPL37A, LRRC4, PHC3, SLC7A5, SHC1, RPL30, MRPL19, NOM1, AMDHD2, MRS2, ATP5PB, CCDC90B, MAD2L1, CENPW, EIF3M, GSTZ1, RRBP1, AGPAT2, PPP3CA, NSRP1, COX7B, METAP2, TNK2, ILKAP, MRPL28, CCT4, TMEM150A, CBY1, MAP1LC3B, CARD16, CDK7, ZDHHC2, KRT18, NAA16, FOXF2, COL4A2, ADAMTS6, WNK4, SMAP2, SLC25A46, OCIAD2, NSFL1C, HSPB1, EIF3H, WDR90, ZFAND5, PTPN12, HOOK3, HES1, AKTIP, CNN1, SEC31A, KLHL7, SLC2A8, BMS1, BYSL, SH3PXD2B, PFN2, FBLN1, CYGB, ANXA5, ACTB, GLRX2, PRPF4, LOXL1, BCL2L1, TNRC6C, HNRNPDL, RPL36, SCARA3, MRPL3, GAS6, TBC1D10B, ADK, MRPL20, MANF, MORN2, IFI16, KEAP1, CTSC, FST, YTHDF2, CPNE7, COA6, LBR, PSMA3, IKBIP, SMIM20, RPS20, DNAJC15, SFRP1, TMEM8B, POGZ, TBC1D20, PCYOX1, TMSB10, CHPF, ZCCHC17, UBAP2, KDM2A, FOS, TXNL4A, NCOA4, PPP1R9B, APEH, FAF1, SET, DCTN5, RPLP2, SF3B5, CASP4, APH1A, PIGT, BLMH, EYA3, CIT, MSANTD3, COPE, EXOC3, DDX41, SIRT6, AHCY, FHOD1, YKT6, ABI1, GBF1, POLH, SPON2, SPINDOC, NDUFA6, COX6C, GLRX3, XBP1, SEM1, GIGYF2, DCAF7, SAE1, ANXA7, RPL35, RPS6KA4, TNPO2, DTYMK, TOX2, UHRF1, FN1, ELN, PSMC1, DNM2, GINS4, TMEM11, TSPYL1, ARFRP1, LMNA, NUP93, RPS8, SPRED2, ARFGAP3, AUP1, GNPAT, MARK4, BMPR2, KPNA2, TPCN2, BANF1, MDK, HYAL2, ACTL10, RPLP1, YWHAQ, SUB1, NDUFB6, MGRN1, FERMT1, FBXO46, SDF4, RCN2, CDK19, BPNT1, GPATCH11, ENO1, FMNL3, SEC11C, MRPS6, SLC25A1, MT-ATP8, SCRN1, EIF3K, HDAC5, TENT5A, TBX3, SRGAP1, IPO9, GNPDA1, AKR1B1, BUD13, LARP7, FAM174C, HIGD1A, CNOT11, SPTLC1, NELFE, EHD1, BABAM1, ATG2A, CREBZF, PSMD13, MTA2, PEX2, HLA-B, SMIM10, VIM, THG1L, OGFRL1, PSMD5, VDAC3, GAL3ST4, TOP2A, CSRP2, MT-ND4, LAMB1, PHETA1, CD164, GLRX, DNAAF10, RPS26, NDUFS4, ECI2, EIF2B1, MCCC2, PSMG2, RPS27A, TNFRSF21, EIF4G1, EFHD2, PRPF6, DECR1, TRAM1, ITPRIPL2, CDC25B, CEND1, SF3B2, STIM1, PDLIM2, PSMC5, TM9SF3, REEP5, SCAP, TMEM59, CKS1B, IL17RE, GIT1, FAM120A, UCHL1, CNOT7, IGFBP7, STOM, MRPL14, MFGE8, TMEM121, AP2B1, ANKRD39, MSL2, ANXA6, CYB5R3, HLA-C, ACSL4, JPH2, ITGB1BP1, TIMM13, PEG10, PDIA6, RPL3, ZNF205, ODC1, EMILIN1, RPL37, NDUFB10, PRR11, SUPT20HL2, NIBAN2, SH3BP1, COPS3, CCDC88A, RTL5, RPP30, SSR4, CAPZA2, TBL1X, MPHOSPH6, ARFGAP1, MGST1, CSNK1G2, EPHB2, CC2D1B, ENOX2, MFSD2B, ICMT, TXNRD1, USP15, ZNF609, TNFRSF1B, BID, HOXB7, FAM171A1, NDUFA3, MBNL1, BAG6, ISCA1, PSG5, CITED2, SERP1, PPDPF, JTB, EEF1B2, TIMM17A, BCL2L2, RTRAF, METTL26, PAICS, BRI3, ENY2, UQCRC2, MRPL30, VPS72, COPB2, GNAS, PIK3CB, RPL23A, NCS1, PARP3, HADH, PLEKHA1, FSCN1, KDM4B, CDH6, SCAF1, ATP6V1E1, DGUOK, USP33, MTSS2, TMEM167A, TOMM22, PIGP, SNRPD1, GTF2F1, HMGA1, SF3B3, RPL6, TMEM179B, CTSZ, NDUFB3, TCEAL8, LAPTM4A, PSAT1, CUTA, CERCAM, NUCB1, ZNF367, CAP1, SPIDR, MYDGF, DDX19B, RTL8A, RPL28, REXO2, RFNG, BOD1L1, RBM39, RAB5B, MBNL2, RPAP3, EMC7, AHNAK, NME1, HSPB7, SUPT6H, ATP6V0A1, CNBP, GAS2L1, STOML2, EIF4H, PGRMC1, ADISSP, RPL23, MRPS18C, OLA1, PSME2, DNAJC5, COL7A1, SMAD3, RPS3, RANBP1, ACADVL, DNAJC8, PSMD12, YTHDF3, MAF1, COL12A1, ZNF358, ATP6V0E2, TTPAL, FASN, PIK3CA, TENT4B, CNIH1, MT-ND5, MAPKAPK2, E2F1, CPPED1, JUNB, TMA7B, MYL6, FBRS, MCFD2, GJA1, TCF12, MRPL36, KMT5A, TRMT112, AHSA1, HNRNPD, UQCRH, NOP53, AHI1, CASP2, RPS29, AP1S1, ISY1, BNIP3L, RACK1, PRDM6, NEO1, EXOSC5, EIF3J, SDCBP, JUN, TRIM13, FGF2, DVL1, VDAC2, PELP1, PLPPR2, GOLGA2, BBC3, BRD2, MT-ND3, EWSR1, XXYLT1, UPF2, C1orf122, RPS27L, RPS15, MARCKS, TRMT10B, POMP, STAMBPL1, HM13, RPL14, SSRP1, PDE7A, COPS5, AP1S2, EXOSC3, DLD, PEX26, MMP1, EIF2B2, MLLT1, RABGAP1, NAA25, LTBP3, NUCLEOLIN, DYNC1LI2, LIG3, SNX3, KIAA0930, MRPL51, CAVIN3, MKNK2, TXNL1, ZNF827, XRCC5, OBI1, TBC1D13, RPS23, COL6A2, PSAP, DPH3, MRPL47, ATP5F1E, PDIA3, ORC6, RPL36AL, INF2, DPY19L1, NUCKS1, BOP1, EMP3, BTF3, TRAPPC2B, ZKSCAN1, CTSA, MTCH2, IL17RA, SETD7, TGFBR2, SEC62, LAMP2, KIDINS220, PARL, TPX2, EEF1A1, CEP55, ERGIC1, RAB5C, PNMA1, CCN1, MEIS3, AP1M1, EIF1, SLC39A3, PHAX, STT3A, RPS25, RRAS2, CTDSP1, SGCB, TOR4A, PSMA5, CAPN2, TMEM134, VPS18, PDGFRA, RAB32, MIER1, SMIM26, GPR107, ZNF207, SKIC8, STRIP1, COA3, ULK3, FSAF1, IPO7, TJAP1, SQSTM1, RPL11, ZBED5, STEAP2, MAGT1, DTX3, RPA3, MBTPS1, PPP2R2D, WDR20, CTSD, FAM168B, TUFM, NCBP2, CAPZB, BECN1, GYG1, MED19, RELB, TMED9, RPSA, CLASRP, NACA, ARHGEF17, TSPAN4, FOXK1, POFUT2, HINT1, KIF1C, EIF3I, GGA1, COL6A1, DOCK6, RPS6, YIPF1, GALK2, GGH, ZBTB17, SLC35A5, BCAR3, ZNF428, RAP2B, PDE8A, PGAM1, TNPO3, PRMT1, BAZ1A, AIMP1, TXNDC17, DYNLL1, SF3B6, RSL24D1, GABARAPL1, VBP1, COX19, CLIP3, PSMB6, POLE4, CTBP1, RABL6, MBIP, ANXA4, CDC16, BTG1, CCNA2, COX7A2, CDK2, PPP1R10, PLAU, NIPSNAP2, ACAA2, NME4, BCL7C, NDST1, CUL4B, ASF1A, CIPC, CES2, MMP14, JOSD2, AP1G1, LYSMD3, ZNF746, PSMD10, TXNIP, NDUFB5, PKDCC, FKBP10, C15orf61, FAM53C, ITGB3BP, HDDC3, ELL2, NBAS, NDUFB2, DDX39A, F8A1, SETD5, ATP6V1C1, EIF1AD, GANAB, RHEB, PDGFRB, GTF3A, ADAM15, LIN7C, TMEM161A, AP5Z1, HSPA8, GEM, ELK1, ACSL1, ZNF316, STRN3, CD47, GDI2, ITGAE, SSH1, MYADM, RAN, ACIN1, CANX, YJU2B, RPL4, PBX3, S100A3, HDAC1, C19orf47, PTS, ARMC6, CTDNEP1, PPP2CA, TMSB4X, ARPC1A, TMEM35A, TIMM8B, SH3BGRL3, TWF2, VEGFC, RPL22L1, HILPDA, NOP10, SH3PXD2A, TOX4, MICU2, TRAPPC3, NAP1L4, ANXA2, SYNJ2, ESD, ZEB1, COX5A, KDELR1, CENPB, MRPS15, RAE1, COX5B, CSNK1E, CLDND1, TBC1D9, EEF2, COX17, PRPF19, NDUFA12, EIF4B, MAP3K13, WIPF1, ZC3H15, SRPK2, CHP1, NDUFS8, CLSTN1, SNRNP27, BNC1, MOK, UBE2E2, SLC66A2, ABCF1, SLC9D1, CISD1, PRDX2, CLDN11, C20orf96, HRH1, ATXN7L3B, CAB39, DCHS1, PHLDA3, TRIAP1, GLA, MT-CO2, NPTX1, R3HDM4, TUSC3, PALLD, PRDX4, RNF213, PLGRKT, SFXN3, PEA15, RBM8A, CFL2, GORASP2, TRA2A, TICAM1, RPS2, HLA-DPB1, LETMD1, YRDC, ATAD3A, NAP1L1, MRPL57, MLEC, LTAP1, FLNA, HS3ST3A1, ZNF706, VPS26A, PIP5K1A, TXNDC11, SRP68, TRAPPC2L, NDUFC2, ZNF395, SNAPC2, SMIM29, C19orf53, MAPK11, PLEKHO1, NAV1, LMO4, GAS2L3, GADD45B, CDT1, PRRC2B, PGK1, CALR, HMG20B, PLK1, PPP1R37, HOXB4, PPP1CC, YBX1, INO80B, TSLIG1, CELF1, UBE2J2, GNAI3, CCDC39, ELOC, POP7, AP2S1, SUPT5H, UQCRQ, PRDX1, CHST11, PNRC2, TMEM126A, SKI, SEC61A1, BCL9, FAM204A, UQCC2, BMP4, VEGFB, LMAN1, FLOT2, SMAP1, HOXB5, RNASEH2B, PARD3B, DNPH1, CSNK2A2, NUS1, BORCS6, SPTBN1, NOL7, MICA, RNF7, OCRL, TPD52L2, ADAM10, SYPL2, DAZAP1, MAGOH, PSMB3, PSENEN, WDR46, RNF167, CBL, HAX1, CCND1, RPS18, SCAMP2, UBQLN2, MYO18A, CUEDC1, MAVS, TRIM28, TPM2, CSNK1G1, UBL5, RPN2, FH, ZNHIT1, POLR2L, ITGAV, ZFAND6, POMT2, TPT1, UBA1, POP4, ABHD17C, TGM2, ETF1, PITX1, SERBP1, MAPK3, IFT56, PACSIN2, LRP8, ZFP91, EXT1, CEP170B, ZNF703, CD44, NUDC, RARG, MT-CYB, RPL26L1, RMP64, SDHB, LAP3, VGLL3, RPL32, SPOCD1, CEPT1, CSDE1, CSE1L, PTPN14, RANGAP1, GIGYF1, CXXC5, PRKAR2A, CXXC1, SH3BP5L, TUBGCP2, PSMD6, TUBB6, MCM3, JMJD4, DAB2, CFAP36, CLUH, MRFAP1L1, FKBP1C, GCC1, PLXND1, CARS2, PEAR1, CCNG1, LGALS3, SERPINH1, TUBB2A, AKT2, BORCS8, PHGDH, TM4SF1, PABPC4, TMEM9B, MACROH2A1, TIMM9, TMEM203, ETS2, NINL, TMED10, MRPL18, POFUT4, CYP1B1, AMZ2, EIF4EBP1, RPL13A, ZNF503, NT5E, PPP1R15A, UBALD2, SSC5D, MED13L, PAQR7, CRTC2, BCAS2, BRD3, SLC2A4RG, CCT8, SCAF8, CAMLG, ACTR2, P3H3, ATP5MGL, GDF15, FZD1, LSM3, EIF3A, SMPDL3A, JDP2, ACSL3, KPNA6, YWHAZ, PFN1, DKK1, MTDH, GPI, KIF5B, ALDH4A1, LTBR, SAMD1, BCAS4, PTK7, HCFC1, SERPINE2, MED25, PGD, OCIAD1, ALCAM, PLXNB2, RGS10, RPL26, TLN1, SNF8, BTBD3, RPL35A, TXN, RPL21, ARIH2, RCN1, TP53I3, ARHGAP10, CDIPT, GOLGA3, CRYAB, XRCC6, SVIP, MRPL52, SH3GL1, FBXO22, CALM2, RNF126, SIDT2, APEX1, RPL7A, MT-ATP6, ELAC2, CD82, SF3B4, RIC8A, C5orf34, RPL9, LAMTOR5, ING3, ASPHD1, PLAUR, PPP2R3C, DCAF13, DCAF8, SPDL1, ARL6IP1, ATXN2L, TIMM44, IFI27L2, PPIF, GNL2, NPM3, COPG1, LUM, GOLT1B, SSR3, TCF25, ATP5F1A, ATF5, PKN1, UBN1, ACTG1, ORC3, PRPF3, CAMK2N1, TIMM10, WBP2, DPP3, DUSP23, SELENOF, RPS9, CAV2, ZNRD2, FLNB, LOX, RBIS, NFX1, OAZ1, FZD2, TOE1, RPL38, FAM171A2, BCL2L12, ZNF335, REEP4, SIVA1, CCNB1, OXCT1, SMARCD2, TIMM21, H1-10, FOSL1, SPCS1, CDK16, CS, TMCO1, AP1B1, KARS1, LAMTOR1, UBA52, NEDD1, TMED5, NINJ1, PTMA, RPS5, ATG10, CCDC184, ILRUN, TRMT5, ST6GALNAC4, OAZ2, SRSF5, CHCHD3, FAM216A, PSME4, MRPL32, NCOA3, EHBP1L1, MRPL33, INPPL1, ATP5ME, NR2F1, PSMG1, ETFB, TERF1, ALG11, NES, PSMA1, PKIG, FAT1, RPS19, GTF3C6, RPL15, SLBP, CYB5A, TMX1, NDUFB4, ZNF414, COX7C, NSD3, CENPU, TDRKH, CD99L2, AMPD2, CCDC71, EML2, CHD3, TMEM175, NDUFS5, COX6A1, DNAAF5, EIF3F, DDX54, PIGBOS1, PTPN23, MIB2, PI4KA, CHRAC1, DDIAS, ZNF768, PTGES, XRN2, MEA1, TNPO1, BRWD3, SIL1, GSTP1, EDEM1, CDC25C, MICOS13, THYN1, ZDHHC8, STRADB, EBLN2, LRRC23, KLHL22, PLAC9, GNG12, DHX9, H2AC14, BZW1, URI1, SAV1, POLR2C, RPL10, SMDT1, EPN2, LMNB1, ARL4C, ZNF865, ACAN, GARRE1, HNRNPUL1, LMOD1, USP32, CACYBP, PTMS, TGFBR1, TPRKB, MALSU1, CCDC50, BBX, CFLAR, GYS1, ERH, RPL18, POC1A, RC3H1, ATP5MJ, RGS20, MAP7D1, ZW10, CACNG8, ERF, NIPSNAP3A, SPAG7, FSTL1, GPAA1, EBNA1BP2, TAOK3, ARRDC3, NDUFB11, NQO1, DDX5, SCAF4, CLEC11A, CORO2B, SNRPD2, VRK3, PPP1CB, FASTK, UQCRB, FBXW7, GNA13, RHOT2, CNTROB, CLIC4, NOX1, CCNL1, BNC2, INTS8, INAFM1, NT5DC2, SH2B3, SYNGR2, C1QBP, TPI1, CKAP2L, TPST2, CLIC1, CRLF1, ACP1, IMMT, TRIM25, MARK2, AGFG1, F2RL2, RWDD2A, FGFR1, HEXB, S100A4, SUMO2, SH3GLB2, FBXW5, CRTAP, RNF130, ELOVL1, RPL5, SRP54, DYNLT1, AHCYL1, LSM7, PARP4, ZFP36, POLR2A, SMARCA2, ZC3H18, NDUFB9, SMC1A, PALM2AKAP2, TEX30, ATP1A1, RIOX1, SLC25A44, SZRD1, RALGPS2, PSMD4, SRPRA, PHKB, CBR1, PRIM2, TM2D2, C11orf68, TXNDC15, SLC38A5, SH2B1, CDC37, NHERF2, ASAP1, SCAMP4, TMEM50A, MT-ND2, RAB11FIP5, CPOX, TKT, HS6ST1, DPM3, KLC1, CLPTM1, BRK1, GTF2F2, SRP9, BANP, MBD3, RPS15A, MED4, GSTK1, PRKAR1B, STIP1, S1PR2, DDX1, RALGDS, TSC22D3, FBN1, PCED1A, LRRC42, TPM1, MAP2K7, SGCE, RPL27, IFT54, RPL34, BTBD2, GDI1, SLC25A3, SNRPE, RAB34, UFC1, GRINA, SF3B1, HLA-A, MAP4K4, EIF5A2, THRA, SYVN1, NFKBIA, GNA12, PDLIM7, SUMO1, LSM5, MAP2K2, APCDD1L, TMEM70, SRR, SUCLA2, PUM3, SLC8A1, SMARCAL1, BCL3, SPTAN1, SURF6, FIBP, EVI5L, PEPD, PSMB2, DLG4, SMAGP, POLR2K, IDI1, TMEM250, TEDC1, TMX2, MT-CO3, SUPT16H, AARS1, HNRNPH1, H4C3, PDHB, RPL7, S100A10, PABIR1, JAK2, ATP13A3, PTTG1, EIF3E, FAM177A1, DERL2, NFIA, MTHFD1L, TMEM219, TBCA, CBX3, STX16, ZNF608, FOXC1, ATP5MK, THRAP3, DNMBP, LPAR1, VAT1, CETN2, PPP1R14A, MRPS14, DPYSL3, SIN3B, SLC10A3, NEURL1B, SYPL1, POLR2J, INSIG1, COPZ2, OSBPL5, TUBA1A, CCDC80, LIN7A, NDUFA1, GARIN2, CHN1, ZFHX3, LTBP4, SLC35A4, TBCK, UBE2Z, LRRC41, MEN1, UCHL3, RRM2, COX7A2L, JMJD8, NF1, UNC5B, SLFN5, MXRA8, SCYL2, RPS11, GPS1, TRPV2, HSPA4, MAP1LC3A, RNFT1, VEZT, VPS26C, STRAP, ASH1L, PCNA, EXTL3, HSPE1, STYXL1, NR2F2, STARD3, ZMAT2, DNAJB5, ZNF83, USP5, TCTN3, FBXO28, BRD4, ITGA3, GPX4, ERCC1, CUL2, SS18L2, RPS4X, ARHGEF12, TMEM129, LAPTM4B, ANXA1, SREK1IP1, RABL2B, PABPC1, GJC2, RP9, TAMALIN, GGT7, TULP3, METTL22, RPS13, CRYBG3, DSTYK, SPTSSA, UBE2R2, RBMX, NCKAP1, ANAPC11, ARF6, PAOX, TACC3, SSBP1, VMA21, ZNF419, DRAP1, FKBP14, HNRNPK, CYC1, ZCRB1, FAAP100, TNFRSF12A, FAM43A, RBM42, NICOL1, POLR2E, APOL2, RPS12, RPS27, LRRC15, MMS19, PPA1, GIPC1, LDLR, CYB561, NDFIP1, ATP2A2, MRFAP1L2, VAC14, LMF2, SPOP, SFT2D1, ARLN, RPL31, ATG16L2, HOXC6, KNOP1, AAMP, AAK1, NRP1, PSMC2, COLGALT1, SEMA5A, EPN1, HUWE1, PAFAH1B1, PCF11, CYCS, GNB2, EIF3D, AK5, UBR4, TAF1D, ZNF106, CDH1, PTPA, TRAPPC13, SNRPG, PBDC1, BRD9, PYCARD, DSTN, ACOT7, LIMA1, BLTP1, TMEM141, GLIPR1, CKAP4, RPL29, RACGAP1, MMP2, DSN1, EMD, ARPP19, MAP3K3, SRRM2, ATG3, CD276, RPL8, SRI, VCP, GLE1, AP3B1, B4GALT2, SSR2, PRPF8, COPS9, THOC7, DEF8, HSPA5, FKBP4, MYH9, RPL24, ATXN10, TOP1, LRP10, SURF1, EPB41L5, DDX6, VASP, ATP5F1B, PSMD7, SYMPK, EPHB4, PIK3C2A, EOLA2, OGFOD1, STT3B, RAB21, BDNF, CPT1A, EAF1, CLCN5, CTNNA1, PRDX3, SEPTIN11, GRK2, CAVIN1, GUCD1, AKAP12, HSP90AA1, HNRNPUL2, ECI1, SAFB2, MARCKSL1, RPS3A, SLC38A9, HSP90B1, DOHH, TRIB2, BCCIP, ARHGAP31, COL5A2, RPS7, DKC1, MXD4, MT-ND1, MCMBP, THOC3, AHDC1, RBM15B, BOD1, CDKN3, HMCES, JOSD1, CYTH3, SLC26A2, SERPINB2, DHX30, TOMM20, ASPH, ADM, HMGN1, AJUBA, ZFP36L1, MZT1, HNRNPH3, IL13RA2, HMGN3, MAP2K3, MGMT, PAPPA, NMT2, SOAT1, CDC34, SACM1L, SNRPF, PLP2, PTTG1IP, CENPE, KHSRP, TTYH3, CALM3, SEC23A, SHROOM3, THAP12, SERINC1, YPEL5, LSM6, GATAD1, PIN4, SEC61B, ABL1, UBE2Q1, GPNMB, PIGM, PIF1, SUCLG2, G0S2, MPZL1, GRHPR, LGALS1, ARMC1, PPP6R1, NALF1, ZRANB2, PRMT2, CABIN1, MKKS, HOMER3, MED24, MARCHF4, NUDCD1, NFIX, CNRIP1, ACTR3, LMNB2, IFT25, H2AZ2, TP53I13, TAGLN2, UXS1, COMMD6, HNRNPF, FPGS, UQCRFS1, PPM1G, PXN, SNRPA, RAB1A, TOMM7, R3HDM2, SELENOT, SRP19, HMOX1, SIX1, CLPTM1L, PDCD5, NSUN5, SEC61G, OGFR, PSMG3, SDF2L1, KIF23, CHCHD1, DOT1L, ECHS1, PHB2, CCDC137, FGF5, PAK2, PYGO2, ACTG2, TSPAN3, YEATS4, SOX9, EID2, LTA4H, CPSF1, PRNP, GPC1, NDUFB1, ANGPT1, GLO1, MYBL2, NDUFB7, ATXN7, RPL10A
